Source: Rummagene, which extracts columns of genes from supplementary tables. Genes are given as human symbols even where the study used another organism, and not in the table's order.

Genes (7): C6, CD1A, SLC25A5, C2, C5, CD4, C4A
Column: jvi.02172-24-s0002.xlsx-Fig_7B-sample

Paper: PMC11915853
